Paper: PMC11645140
Gene lists read by software from the paper's tables and supplementary files (Rummagene). Names were converted to human gene symbols, whatever the organism studied; row order is not kept.

Column: jci-134-180278-s169.pdf-0-Unnamed_2
Genes (28): ATF3 B2M C1QB CCL2 CCL7 CD68 CEBPB CXCL10 DTX3L FCGR2B GIMAP4 HERC6 IFI35 IFIH1 IFIT1 ISG15 ITGB3 LGALS9 MMP12 PARP12 PARP9 SBNO2 SPP1 STAT2 TAPBP THBS1 THY1 TRIM21

Column: jci-134-180278-s169.pdf-0-Unnamed_4
Genes (29): ADAM12 BCL2L1 C2 CD276 CD36 CD47 DAB2 EIF2AK2 GLS HDAC3 HK2 ICAM2 IFI27 IFIT2 IRF2 IRF9 ITGA4 MRC1 MYC NFKBIA PFKFB3 PPARGC1B RSAD2 SGK1 SOX11 STAT3 TGFB2 TGFBR2 TLR4
